Paper: PMC3756421
Gene lists read by software from the paper's tables and supplementary files (Rummagene). Names were converted to human gene symbols, whatever the organism studied; row order is not kept.

Column: cancers-03-01426.nxml--Gene
Caption: acetyltransferases KAT13D (Clock) [126], KAT5 (Tip60) [127], KAT2B (PCAF) [128] and KAT13B (SRC-3) [88] (**Table 3**)  Epigenetic Modifiers associated with cisplatin resistance in NSCLCKAT3AKAT5KAT2BKAT13BKAT13DHDAC6BRCA1/BRCA2 (NuRD)KMT6
Genes (7): CREBBP KAT5 KAT2B HDAC6 EZH2 CLOCK NCOA3
